Paper: PMC8124085 (part 1 of 4)
Gene lists read by software from the paper's tables and supplementary files (Rummagene). Names were converted to human gene symbols, whatever the organism studied; row order is not kept.

Column: NIHMS1700548-supplement-5.xlsx-PheWAS_MAF_1_logit_GA-Unnamed_2; NIHMS1700548-supplement-5.xlsx-hydroceph_MAF_1_logit_GA-Unnamed_2
Caption: coding variation effects on disease susceptibility, using a cohort of 29,713 patients (Figure S4A; **Data S4**)
Genes (13): ELP3, ODAD1, GUCA1B, ASB8, ZNF880, VILL, MAEL, LONP1, CHPT1, RPS18, CRYZ, ZNF749, MDH1B

Column: NIHMS1700548-supplement-5.xlsx-Hydroceph_rare_Fisher-Unnamed_1; NIHMS1700548-supplement-5.xlsx-PheWAS_MAF_1_Fisher-Unnamed_1
Caption: coding variation effects on disease susceptibility, using a cohort of 29,713 patients (Figure S4A; **Data S4**)
Genes (9): MAEL, LONP1, CHPT1, ZNF749, SURF1, CRYZ, TMEM50B, DCST2, LTBR

Column: NIHMS1700548-supplement-4.xlsx-Anterior_Cingulate_Cortex_Genes-gene
Caption: determined gene expression changes in the frontal cortex, hypothalamus, whole blood (Data S2 and **S3**)
Genes (108): ZNF138, DFFB, B3GAT3, LCN12, HRCT1, FABP1, CDH26, CHPT1, PAK4, NCLN, CILP2, RPS18, LST1, EAF1, TAS2R14, RPS6KC1, TNNC2, RNF135, TTF1, SPTSSA, ZNF550, BBS4, TAS2R4, CHGB, MRC1, OR8S1, MC1R, TMC4, CES4A, LRMDA, DYM, MAEL, TTLL2, OXA1L, ACACA, PRAP1, SP3, ADGRV1, PTMA, PANK2, PMP2, ROGDI, CENPO, CCDC154, BRAF, GALK1, CYP4A22, CDK7, CCDC137, HSPB1, THRA, C1orf50, KCNIP4, LCA5L, VWDE, RPS6KA2, TBC1D31, TOP3B, DEPP1, SURF1, PSTK, ABCB10, COL6A3, SUSD1, ITGA3, ACY1, LONP1, STX2, FAM110A, LLGL2, BAP1, COG5, ATP8B2, ODF1, VILL, CYBC1, LPCAT2, ELP3, SNX27, IAH1, ZWILCH, KIAA1671, CNTROB, POP5, TRIM73, SGK3, KIF18B, AK5, TSGA10, FAM241A, SQOR, NAT9, LSG1, KLHL2, HAS2, LMAN2, GMFG, RECQL4, UCHL3, SULT2B1, NGLY1, EPOP, FGD5, MCOLN3, FPGS, SPOP, GATC, MGRN1

Column: NIHMS1700548-supplement-4.xlsx-ALL_genes_C2_curated_gene_sets-Unnamed_1
Caption: determined gene expression changes in the frontal cortex, hypothalamus, whole blood (Data S2 and **S3**)
Genes (106): KIF18B, HAS2, FGD5, RECQL4, PAK4, CES4A, PTMA, ELP3, SGK3, CNTROB, ZNF138, SNX27, POP5, TTF1, KCNIP4, TOP3B, PANK2, SQOR, EPOP, HSPB1, STX2, KIAA1671, LPCAT2, SPOP, BBS4, GMFG, CDK7, LRMDA, MC1R, MCOLN3, ZNF550, AK5, MGRN1, ACY1, TRIM73, GALK1, LCA5L, CENPO, PMP2, MAEL, LMAN2, TTLL2, RPS6KA2, TNNC2, ADGRV1, C1orf50, TMC4, LST1, COG5, UCHL3, CYP4A22, SP3, ZWILCH, ACACA, CYBC1, CDH26, CCDC154, SUSD1, PRAP1, NAT9, HRCT1, B3GAT3, CHPT1, MRC1, LSG1, CHGB, ATP8B2, OR8S1, SULT2B1, ODF1, KLHL2, DYM, FPGS, CILP2, BRAF, NGLY1, THRA, SURF1, RPS18, RNF135, LONP1, OXA1L, ROGDI, BAP1, VILL, C2, RPS6KC1, COL6A3, ABCB10, TAS2R4, ITGA3, NCLN, FAM110A, LLGL2, PSTK, DEPP1, IAH1, EAF1, FABP1, TAS2R14, GATC, CCDC137, FAM241A, DFFB, LCN12, TSGA10

Column: NIHMS1700548-supplement-4.xlsx-ALL_genes_GO_gene_sets-Unnamed_1
Caption: determined gene expression changes in the frontal cortex, hypothalamus, whole blood (Data S2 and **S3**)
Genes (106): FAM110A, DFFB, IAH1, C1orf50, CCDC154, MGRN1, KCNIP4, KLHL2, CYBC1, OR8S1, HRCT1, UCHL3, TSGA10, ITGA3, SP3, MC1R, THRA, CES4A, NCLN, SULT2B1, FABP1, MRC1, LPCAT2, ABCB10, KIF18B, STX2, PAK4, VILL, BBS4, ZNF550, TOP3B, CCDC137, OXA1L, SURF1, POP5, HAS2, CHPT1, RPS6KC1, TMC4, ZNF138, TTLL2, GATC, LCA5L, PANK2, AK5, CDK7, ADGRV1, EPOP, PTMA, RECQL4, BAP1, KIAA1671, ODF1, FGD5, ELP3, ACY1, CYP4A22, SNX27, TRIM73, TAS2R4, DYM, B3GAT3, MCOLN3, ROGDI, CDH26, CHGB, RPS18, COG5, DEPP1, PRAP1, CENPO, TNNC2, ATP8B2, COL6A3, LRMDA, RNF135, PSTK, GALK1, LLGL2, TAS2R14, LCN12, ZWILCH, LSG1, LST1, NGLY1, SGK3, CILP2, NAT9, BRAF, SQOR, C5, SPOP, MAEL, HSPB1, LONP1, EAF1, SUSD1, FAM241A, LMAN2, FPGS, RPS6KA2, ACACA, TTF1, CNTROB, PMP2, GMFG

Column: NIHMS1700548-supplement-4.xlsx-ALL_genes_C6_Onc_Sig-Unnamed_1
Caption: determined gene expression changes in the frontal cortex, hypothalamus, whole blood (Data S2 and **S3**)
Genes (106): B3GAT3, IAH1, MC1R, KCNIP4, GALK1, LONP1, PTMA, TTF1, OR8S1, CES4A, CDK7, PAK4, LST1, CENPO, AK5, PMP2, TSGA10, TOP3B, SGK3, CHPT1, TAS2R4, CYBC1, FAM241A, HRCT1, NCLN, UCHL3, MCOLN3, TAS2R14, CILP2, FABP1, BBS4, FPGS, ITGA3, C1orf50, MRC1, CCDC154, STX2, ODF1, LCN12, TRIM73, DYM, PSTK, ZNF138, CNTROB, MAEL, EAF1, TMC4, RPS6KA2, DEPP1, OXA1L, LCA5L, RPS18, DFFB, SP3, LRMDA, ACY1, HSPB1, PRAP1, BAP1, KIAA1671, ZNF550, HAS2, POP5, CCDC137, ZWILCH, THRA, ADGRV1, NAT9, NGLY1, LPCAT2, CYP4A22, VILL, MGRN1, CHGB, RPS6KC1, BRAF, GATC, C6, KLHL2, RECQL4, LLGL2, FGD5, ELP3, SURF1, LSG1, SPOP, TTLL2, ABCB10, ROGDI, SNX27, LMAN2, COG5, ACACA, SUSD1, ATP8B2, FAM110A, CDH26, COL6A3, RNF135, SULT2B1, SQOR, PANK2, KIF18B, EPOP, TNNC2, GMFG

Column: NIHMS1700548-supplement-4.xlsx-BasalGangliaGenes-gene
Caption: determined gene expression changes in the frontal cortex, hypothalamus, whole blood (Data S2 and **S3**)
Genes (144): IL1R2, NMT2, CEND1, OSR2, ITGBL1, KLHL7, RMND1, ZNF138, IVD, ARL6IP6, SCUBE1, TUBB1, FGFBP2, SLC4A3, GUCA1B, VAMP5, RPP14, QTRT1, IMP4, HBA2, ZNF880, FAAH, ATOH8, TOM1L2, RPLP1, ETS2, RPS18, FMO2, RPL31, GSTP1, VPS33A, MIER3, FOXJ3, CPT1B, ERC1, SURF1, FABP1, LAYN, TNNT1, RAB6A, DBT, REXO4, ZFP30, RPS17, CRCT1, DTYMK, C2orf69, C2orf15, MAMSTR, TEX261, PGAM1, CABP4, CCDC138, CLCC1, FLNB, ORAI2, PACS1, TAS2R4, RNF215, TMEM50B, RPL28, RAD9A, GABRD, ZNF749, OR2L13, ANKRD35, GRIN2A, PRCP, ENTREP2, MAMDC2, MAMDC4, MCOLN3, TAFA5, CRYAB, SCN2B, SIGLEC14, TRMT44, C22orf15, DCST2, CCBE1, FHIP2B, ZNF585B, ACAT1, ACBD6, KAT2A, PID1, ST3GAL3, SDK1, HFM1, DUSP5, MGRN1, DDHD2, ZC3H12A, ALDH8A1, EPOP, ZBTB32, CRYZ, CFB, QTGAL, GATC, PTTG1, CEPT1, WFDC1, HBA1, UPK1A, ACKR4, CNGA1, ADCY10, MAEL, CLN8, BAZ2B, ORMDL3, DRD3, DNAH9, RPL24, FSD1, VILL, RREB1, IL32, EXOSC8, SNRPC, EXOC3, ASB8, CAB39L, TTC38, ZNF707, TIMM22, KLF6, MYLK2, BLTP3A, LDB3, PPP2R1B, IGHMBP2, ADAMTS13, PCBP3, H3-3A, CNKSR1, FBXW7, PCDH12, ELP3, METTL14, PPP2R3C, ZNF251, NEK10

Column: NIHMS1700548-supplement-4.xlsx-ALL_genes_C2_curated_gene_2-Unnamed_1
Caption: determined gene expression changes in the frontal cortex, hypothalamus, whole blood (Data S2 and **S3**)
Genes (142): LAYN, QTGAL, MGRN1, SCUBE1, ALDH8A1, EXOSC8, ARL6IP6, SNRPC, DDHD2, QTRT1, RPL24, PPP2R1B, DNAH9, CPT1B, KLHL7, ZC3H12A, ENTREP2, TTC38, ADAMTS13, FABP1, RAD9A, ANKRD35, ATOH8, RPS18, PTTG1, ZFP30, RPL31, NEK10, GUCA1B, HBA1, IGHMBP2, FBXW7, RMND1, CNKSR1, ZNF138, DCST2, IL1R2, EPOP, IMP4, ZNF880, ST3GAL3, H3-3A, PRCP, ZNF707, CLCC1, REXO4, ZNF749, MAMDC4, CEND1, CRYAB, CNGA1, ADCY10, DRD3, RREB1, SLC4A3, RAB6A, SCN2B, TAFA5, VILL, RNF215, ELP3, TAS2R4, BAZ2B, SURF1, CLN8, KAT2A, ORMDL3, IL32, EXOC3, FOXJ3, C2orf15, VPS33A, ZNF251, FMO2, OSR2, CCBE1, TUBB1, ACAT1, KLF6, TIMM22, HFM1, FLNB, ITGBL1, CCDC138, CABP4, CFB, DUSP5, ORAI2, ACBD6, UPK1A, HBA2, GRIN2A, C2orf69, FSD1, ZNF585B, CAB39L, METTL14, WFDC1, PID1, GATC, MAMDC2, IVD, MAMSTR, RPS17, CRCT1, LDB3, TOM1L2, NMT2, GSTP1, CEPT1, DBT, BLTP3A, PCBP3, PGAM1, CRYZ, FHIP2B, FAAH, MIER3, SDK1, ERC1, TEX261, TNNT1, DTYMK, ETS2, RPLP1, ASB8, PACS1, MAEL, MCOLN3, RPL28, OR2L13, FGFBP2, TMEM50B, C22orf15, GABRD, MYLK2, VAMP5, ZBTB32, RPP14, C2, PCDH12, PPP2R3C

Column: NIHMS1700548-supplement-4.xlsx-ALL_genes_GO_gene_sets_2-Unnamed_1
Caption: determined gene expression changes in the frontal cortex, hypothalamus, whole blood (Data S2 and **S3**)
Genes (142): SDK1, TAS2R4, MAMDC4, ZBTB32, OSR2, ARL6IP6, EPOP, CNGA1, ST3GAL3, IMP4, DCST2, ZNF251, FGFBP2, ALDH8A1, C2orf15, ADAMTS13, CPT1B, EXOSC8, SCUBE1, ATOH8, PTTG1, ORMDL3, IVD, RPLP1, RPS18, RAD9A, MAMDC2, TIMM22, NMT2, MCOLN3, CAB39L, EXOC3, SCN2B, GSTP1, NEK10, VAMP5, RPS17, TOM1L2, ITGBL1, CLCC1, TAFA5, ZC3H12A, RREB1, CNKSR1, UPK1A, C5, DUSP5, ANKRD35, TMEM50B, C2orf69, ZNF138, GABRD, MGRN1, ADCY10, METTL14, QTRT1, PPP2R3C, ZNF880, RPL24, HBA2, CRYAB, C22orf15, RPL28, DNAH9, MAMSTR, VPS33A, MIER3, ETS2, CFB, MAEL, ORAI2, ZNF749, TTC38, DRD3, OR2L13, GUCA1B, HFM1, BLTP3A, ZNF707, TUBB1, KAT2A, PGAM1, FLNB, ENTREP2, PCDH12, RPL31, DBT, ZFP30, ACBD6, CCBE1, DTYMK, PRCP, CRCT1, TEX261, CRYZ, ASB8, SNRPC, FHIP2B, PPP2R1B, ZNF585B, H3-3A, GATC, CEPT1, FOXJ3, FABP1, TNNT1, FAAH, RAB6A, RPP14, HBA1, IL1R2, IGHMBP2, PCBP3, FBXW7, KLF6, IL32, RMND1, ERC1, LAYN, MYLK2, LDB3, KLHL7, DDHD2, PID1, CLN8, QTGAL, ELP3, GRIN2A, REXO4, CABP4, FSD1, CEND1, ACAT1, VILL, SURF1, RNF215, SLC4A3, CCDC138, WFDC1, BAZ2B, PACS1, FMO2

Column: NIHMS1700548-supplement-4.xlsx-ALL_genes_C6_Onc_Sig_2-Unnamed_1
Caption: determined gene expression changes in the frontal cortex, hypothalamus, whole blood (Data S2 and **S3**)
Genes (142): RPL24, CCDC138, TMEM50B, FAAH, C6, CPT1B, DCST2, ACBD6, MAMDC2, SLC4A3, CLCC1, MAEL, BLTP3A, CEND1, DRD3, METTL14, DBT, RMND1, ZFP30, TAFA5, FABP1, DDHD2, GUCA1B, CFB, CNKSR1, HBA2, VILL, RPL31, HFM1, FLNB, FMO2, VPS33A, IL32, C22orf15, ELP3, ANKRD35, GATC, SDK1, PID1, REXO4, ZC3H12A, ADAMTS13, QTRT1, C2orf15, RAB6A, RREB1, GSTP1, PPP2R3C, FGFBP2, TUBB1, FOXJ3, ZNF707, ASB8, EPOP, ORMDL3, LAYN, KAT2A, CLN8, PACS1, TTC38, ST3GAL3, ZNF585B, ACAT1, TEX261, ENTREP2, KLHL7, IGHMBP2, IMP4, ITGBL1, CRYZ, SCUBE1, TOM1L2, MYLK2, DTYMK, ERC1, RAD9A, PGAM1, OSR2, SURF1, MAMDC4, NMT2, TAS2R4, GABRD, MIER3, PPP2R1B, ZNF880, CEPT1, FHIP2B, BAZ2B, RPP14, ADCY10, PCBP3, PTTG1, TIMM22, RPLP1, OR2L13, RNF215, WFDC1, ZNF138, ZBTB32, MAMSTR, NEK10, RPS18, SCN2B, ETS2, GRIN2A, VAMP5, DNAH9, UPK1A, IL1R2, KLF6, MGRN1, QTGAL, EXOC3, PCDH12, TNNT1, CNGA1, CABP4, DUSP5, ARL6IP6, ORAI2, RPS17, H3-3A, MCOLN3, ZNF749, HBA1, CAB39L, ALDH8A1, CRYAB, CRCT1, LDB3, IVD, SNRPC, RPL28, FBXW7, FSD1, ZNF251, EXOSC8, ATOH8, CCBE1, C2orf69, PRCP

Column: NIHMS1700548-supplement-4.xlsx-CerebellarHemisphereGenes-gene
Caption: determined gene expression changes in the frontal cortex, hypothalamus, whole blood (Data S2 and **S3**)
Genes (202): EIF2AK1, GNA11, NUDT16L1, DYNC2LI1, YWHAH, ETV1, ACOT4, CDK19, TTLL12, SNAPC3, IGSF22, VHL, BAIAP2L2, CNEP1R1, TENT4A, DOT1L, DOCK4, KLRC1, ARHGAP25, TRIM11, SYNDIG1, CDYL, CCDC43, CREG1, FGFRL1, ZNF34, CLCN7, RC3H1, DNAH2, SNRPN, CARMIL3, ASB13, DEDD, PROSER3, TAS2R46, SLC12A4, ALG8, TRMT44, ZCCHC2, CACNA2D3, FAM177A1, MLLT3, NBPF9, FGFR1OP2, CFAP53, SERPIND1, ARCN1, TRPM7, GCN1, MYOZ3, GET4, MCCC2, ALDH18A1, HELLS, GNRH1, VPS41, TTC7B, GUCA1B, HMX1, NDUFAB1, CDC42EP5, MRRF, SLC25A16, ZNF251, ASB8, MTRF1L, INKA1, DCST1, AZI2, CALML6, ADAMTS18, ELP3, PCDHB15, ADD1, PLEKHM2, SDK1, TPCN2, ZNF202, ARHGAP45, SURF1, IRF6, TONSL, CXCL8, SPTLC2, DUOXA1, FAT1, RUSC1, GGCX, RARRES1, ADAMTS14, UFSP2, ARF3, ZNF608, MAL2, TIMM13, JUND, COQ9, CHRNA2, IFNAR1, LONP1, KL, ZRANB1, FIRRM, PPM1B, PRSS37, RBM6, ZNF189, ITPRIPL1, RBP1, DCST2, NDST1, OPCML, WNT16, DLD, TTLL9, EFCC1, ODAD1, CDH18, SCFD1, MDH1B, RBIS, DTYMK, CD68, ZNF880, AHI1, CASTOR1, C2orf72, CNDP2, CALHM3, DAGLA, RPL8, CRYZ, PRR12, TSGA10, XRCC4, RASD1, CCZ1, LAMB3, MSH4, STX17, CMBL, RNF31, IDUA, PNMA1, RFX2, RPL10A, MST1R, PALM, ADAMTS13, G2E3, BSG, NAIP, RNF115, OLFML3, TMEM176B, SHF, MYO6, OVOL1, GPRIN2, RNF123, ZNF471, SCO1, TMPRSS4, SRSF9, RWDD4, BBS4, PDS5A, SIKE1, FAM161B, PPP2R1B, IQSEC1, RPL29, RTN4, H3-3A, RALYL, TRPV6, ZNF248, H2AZ1, DPYSL2, ZNF585B, HACD3, CCL3L1, CHPT1, SLC45A1, RNF149, HECTD1, THNSL2, NMT2, DIS3L, IQCN, CLPS, ZNF576, PLSCR1, ZNF821, CUBN, DFFA, TOP3B, SLC35F5, MGRN1, SPRED2, TMEM50B, CCDC57

Column: NIHMS1700548-supplement-4.xlsx-ALL_genes_C2_curated_gene_3-Unnamed_1
Caption: determined gene expression changes in the frontal cortex, hypothalamus, whole blood (Data S2 and **S3**)
Genes (198): ARHGAP45, DTYMK, MYO6, CFAP53, CREG1, CD68, YWHAH, MYOZ3, DNAH2, OVOL1, SCO1, BSG, NUDT16L1, HELLS, SURF1, IQCN, BAIAP2L2, CLCN7, JUND, VHL, SPRED2, EIF2AK1, ZNF576, MDH1B, TRIM11, PCDHB15, ZNF608, TONSL, DPYSL2, SPTLC2, TMEM176B, TTLL9, BBS4, DOT1L, ZNF34, DCST1, PLEKHM2, CASTOR1, MSH4, GET4, ZRANB1, FGFRL1, ETV1, DCST2, UFSP2, TMPRSS4, ELP3, CDC42EP5, COQ9, G2E3, FAM177A1, SLC12A4, CARMIL3, PALM, SDK1, AHI1, CCDC43, GGCX, RNF115, TOP3B, ZCCHC2, ADAMTS13, NDST1, RBM6, MAL2, RPL8, ADD1, RTN4, OLFML3, RNF149, CALHM3, RPL10A, ZNF251, ALDH18A1, ZNF202, MLLT3, ALG8, ZNF471, MRRF, ACOT4, SIKE1, TAS2R46, CNDP2, ZNF821, CDH18, CDYL, ARCN1, NBPF9, CRYZ, CCDC57, VPS41, DOCK4, SNAPC3, ARF3, SLC35F5, H3-3A, DUOXA1, TSGA10, TTLL12, ARHGAP25, CCL3L1, ZNF585B, ASB13, DEDD, CCZ1, RPL29, TMEM50B, RC3H1, FIRRM, GUCA1B, IGSF22, GNA11, TRPM7, CXCL8, PDS5A, SLC25A16, NAIP, GCN1, TENT4A, PPM1B, RARRES1, LAMB3, CALML6, SCFD1, SERPIND1, TIMM13, NMT2, IQSEC1, HECTD1, TRPV6, RBIS, IFNAR1, NDUFAB1, SHF, HACD3, ADAMTS18, ZNF189, ZNF248, RASD1, ZNF880, CHRNA2, ADAMTS14, WNT16, RALYL, LONP1, KL, TTC7B, PROSER3, PLSCR1, IRF6, IDUA, OPCML, STX17, RBP1, H2AZ1, C2, CDK19, PNMA1, AZI2, FGFR1OP2, FAM161B, CUBN, MCCC2, RWDD4, GNRH1, MTRF1L, ITPRIPL1, MGRN1, RUSC1, SNRPN, FAT1, CHPT1, THNSL2, CLPS, DIS3L, MST1R, DFFA, KLRC1, RNF123, XRCC4, PRSS37, SRSF9, GPRIN2, HMX1, PPP2R1B, DLD, C2orf72, DAGLA, DYNC2LI1, CACNA2D3, ASB8, SLC45A1, RNF31, TPCN2, CMBL, ODAD1, PRR12, RFX2

Column: NIHMS1700548-supplement-4.xlsx-ALL_genes_GO_gene_sets_3-Unnamed_1
Caption: determined gene expression changes in the frontal cortex, hypothalamus, whole blood (Data S2 and **S3**)
Genes (198): DIS3L, XRCC4, EIF2AK1, ASB13, CREG1, CHRNA2, H2AZ1, IFNAR1, SPTLC2, ADAMTS13, NMT2, SLC45A1, PPP2R1B, CRYZ, CLCN7, RWDD4, ZNF880, SLC12A4, SHF, TAS2R46, FAT1, CALHM3, MYO6, CDH18, RPL8, HMX1, H3-3A, TRIM11, OPCML, ETV1, RBM6, SLC25A16, DCST1, TTLL12, ZNF248, SRSF9, OVOL1, TMPRSS4, IDUA, RALYL, CDK19, ADAMTS14, ZNF471, CDC42EP5, ZNF608, DUOXA1, ARF3, DNAH2, PLEKHM2, LONP1, ITPRIPL1, COQ9, ARHGAP25, TRPV6, MDH1B, ODAD1, DYNC2LI1, ZNF251, CFAP53, DOT1L, TRPM7, RBP1, FIRRM, BSG, PCDHB15, FAM161B, TPCN2, G2E3, CNDP2, RPL29, CUBN, RBIS, ZNF34, GGCX, OLFML3, PRR12, DEDD, C2orf72, HECTD1, TMEM176B, DOCK4, DTYMK, MRRF, IQCN, MSH4, GNA11, RARRES1, ZNF576, SNAPC3, BAIAP2L2, SERPIND1, ZCCHC2, ARHGAP45, RTN4, PRSS37, TMEM50B, DLD, TTLL9, FAM177A1, PALM, NUDT16L1, DFFA, SDK1, TSGA10, SURF1, TENT4A, ZNF189, CLPS, ADAMTS18, PPM1B, JUND, IGSF22, RNF115, NAIP, UFSP2, C5, NDST1, HELLS, HACD3, RPL10A, VHL, MST1R, CCDC43, GUCA1B, CXCL8, KL, PNMA1, MTRF1L, PDS5A, CHPT1, RNF123, MAL2, KLRC1, ARCN1, STX17, RNF149, CDYL, LAMB3, SNRPN, ZNF585B, ELP3, TIMM13, CCDC57, CASTOR1, PLSCR1, SCO1, NDUFAB1, GNRH1, ADD1, AHI1, YWHAH, ZNF821, MLLT3, CCL3L1, GET4, DCST2, MYOZ3, TTC7B, ZNF202, FGFR1OP2, VPS41, THNSL2, BBS4, SCFD1, CALML6, FGFRL1, GCN1, CD68, AZI2, ZRANB1, TOP3B, RASD1, MCCC2, NBPF9, RUSC1, RC3H1, CACNA2D3, DAGLA, CMBL, WNT16, SPRED2, IQSEC1, CARMIL3, TONSL, ACOT4, DPYSL2, ALG8, RNF31, ASB8, IRF6, CCZ1, SIKE1, SLC35F5, RFX2, MGRN1, ALDH18A1, PROSER3, GPRIN2

Column: NIHMS1700548-supplement-4.xlsx-ALL_genes_C6_Onc_Sig_3-Unnamed_1
Caption: determined gene expression changes in the frontal cortex, hypothalamus, whole blood (Data S2 and **S3**)
Genes (198): PDS5A, SNRPN, SRSF9, SCO1, HMX1, G2E3, MSH4, HACD3, GET4, MAL2, FGFR1OP2, TSGA10, ARHGAP45, ODAD1, THNSL2, WNT16, HECTD1, HELLS, DOCK4, TTC7B, LONP1, AHI1, H2AZ1, MCCC2, ADD1, CMBL, YWHAH, ZNF471, ZNF248, ZNF821, STX17, ITPRIPL1, TMEM176B, MRRF, FIRRM, TRIM11, RASD1, MLLT3, TRPM7, RPL8, ZNF189, SPTLC2, TPCN2, EIF2AK1, CD68, LAMB3, DIS3L, DTYMK, AZI2, RC3H1, MYOZ3, MDH1B, FAT1, PROSER3, PNMA1, TIMM13, IQSEC1, NAIP, RNF123, NDST1, ZNF585B, CLPS, ALDH18A1, TTLL9, PRR12, GGCX, FGFRL1, PALM, TAS2R46, DCST2, CDC42EP5, COQ9, SHF, ARF3, BAIAP2L2, TENT4A, CUBN, RTN4, ZNF251, SLC25A16, ARCN1, CARMIL3, NUDT16L1, DOT1L, PRSS37, SIKE1, SLC12A4, ACOT4, NBPF9, SLC45A1, IFNAR1, VHL, IDUA, RPL10A, SPRED2, KLRC1, GNRH1, C6, ZRANB1, GPRIN2, CALML6, CNDP2, DYNC2LI1, ADAMTS14, TRPV6, RBM6, ZCCHC2, PCDHB15, RALYL, CXCL8, OLFML3, OVOL1, TTLL12, CCDC43, CLCN7, CCL3L1, CALHM3, MYO6, MTRF1L, RNF115, IRF6, CDK19, DUOXA1, SURF1, ZNF202, RWDD4, RNF31, RPL29, RNF149, MGRN1, TONSL, DEDD, OPCML, CREG1, NDUFAB1, DAGLA, SDK1, CHRNA2, CRYZ, CASTOR1, MST1R, DPYSL2, ETV1, ALG8, ZNF576, TMEM50B, BSG, KL, CFAP53, H3-3A, NMT2, SLC35F5, ZNF880, RBIS, ASB8, ZNF34, SNAPC3, FAM177A1, PLSCR1, CDYL, PPP2R1B, RUSC1, JUND, BBS4, DLD, ADAMTS18, PPM1B, ASB13, RFX2, VPS41, CCDC57, ADAMTS13, GCN1, GUCA1B, DNAH2, FAM161B, TMPRSS4, PLEKHM2, DFFA, GNA11, IQCN, RBP1, CACNA2D3, SERPIND1, CCZ1, TOP3B, DCST1, CDH18, UFSP2, ELP3, IGSF22, RARRES1, XRCC4, ARHGAP25, C2orf72, ZNF608, SCFD1, CHPT1

Column: NIHMS1700548-supplement-4.xlsx-CerebellumGenes-gene
Caption: determined gene expression changes in the frontal cortex, hypothalamus, whole blood (Data S2 and **S3**)
Genes (267): GRM3, WWP2, PDZD7, SKA3, PNMA1, GUCA1B, FANCE, CCDC136, CORO7, COX6B1, RCCD1, INSL3, NOL4L, PRSS37, HERC6, LSG1, ZNF749, TMEM176A, PROSER3, SAMD12, CD48, SLK, SNAPC5, RPS18, BTBD10, SLFN11, ASB8, FOXJ2, RIGI, MT2A, ASTN2, JUND, TOR4A, ZNF713, MRI1, SURF1, MST1R, SNED1, TSEN15, SUMF2, PLEKHJ1, TBCE, PSMG1, TRMT44, KRT25, EID3, IDUA, CYB5B, SHF, PTCD2, GPA33, ZNF189, YTHDC2, TRIM73, CRYZ, CENPK, ENPEP, UBE2D4, CALHM2, SERPINE3, EVL, TYW2, DOCK4, HAUS1, S1PR4, CHORDC1, MDH1B, SMARCD1, TRAPPC5, TMEM252, USP16, CAPN5, BLTP3A, DMRT2, POLR2C, AKR1C3, ZNF430, SIGLEC14, PSORS1C2, MADCAM1, CCDC57, RAD54L, DGKQ, SERPINC1, NUP43, C15orf40, CASTOR1, CAPZA2, PURG, TBC1D20, HSPB7, MAP3K11, RMDN2, C11orf91, MAPK14, IFT88, GCOM1, QTGAL, MARK1, IQCN, TMEM74, TNIP1, DRD1, UPP1, LCN8, TPCN2, PLEC, GPX4, REXO1, GARIN5B, KCNQ3, ZNF34, KANSL1, SCFD1, GOLGB1, SPSB4, ARVCF, INKA1, SELENBP1, RASAL1, LTBR, CLGN, C19orf44, FAM161B, CRHR2, DICER1, MOGS, SUCLA2, H3-3A, ZNF880, TNNT3, NTPCR, NCEH1, PROZ, ING5, DUS3L, ASTN1, VCPKMT, HSPA12B, LIG3, BBS4, CHPT1, HACD3, ATP5PO, TADA1, RALB, DDHD2, DNAH7, RPL8, TRMU, ZNF221, MYZAP, RAC1, SIGLEC9, MXI1, TMED5, TMEM218, BCL6B, ACADS, PPM1H, PI4KA, FCRL6, MIER3, FEZ2, SURF6, PI16, ABCC8, CPSF2, ZFP28, PIGO, ANAPC15, BTF3, FAHD2B, DESI1, GGCX, PPM1B, USP39, CNTN6, ENTREP3, CDKN2D, MT3, OXA1L, DTYMK, ZNF251, SLC60A2, SCN1B, TRAP1, TIGD3, CCZ1, ABCF3, SULT1C2, PPCDC, CLEC4M, RHEB, IRF6, ODAD1, LINGO1, TIMM22, CDC25B, TTC7B, PTGFRN, RNF212, CORO2B, TRMT112, MATCAP1, PDLIM5, LMTK1, THRB, PRSS55, MXRA7, TSTD2, CENPO, MTREX, COG4, SNTG2, TMEM50B, CBL, CHERP, MT1E, GRIN2D, LAMC2, G0S2, MIDEAS, CCDC180, ROPN1B, ITPRIPL1, HSDL2, DNM1, ADPRH, SORBS3, GLI4, GJD2, SLC38A12, LDLRAD4, NAB1, RSPO3, SLC41A3, FAAH, UPK1A, NUDT7, CYFIP2, NOP2, ALOX5, SNX27, TRAF1, HEATR1, ACY3, CTSB, IFT27, HSD11B1L, RNF123, MTRF1L, TSC1, ADAMTS16, LRRC8B, SAT2, MROH8, IFNAR1, DCST2, SAP18, BAIAP2L1, HNF4G, KCTD21, ARL17B, MCCC2, CALCRL, SCN11A

Column: NIHMS1700548-supplement-4.xlsx-ALL_genes_C2_curated_gene_4-Unnamed_1
Caption: determined gene expression changes in the frontal cortex, hypothalamus, whole blood (Data S2 and **S3**)
Genes (250): RPS18, DMRT2, CD48, CYFIP2, SNX27, DCST2, SNAPC5, TPCN2, RHEB, NAB1, INSL3, PTGFRN, GRM3, USP16, LTBR, IFT27, KRT25, FOXJ2, CHPT1, CYB5B, SCN11A, TBCE, HERC6, DICER1, LMTK1, RASAL1, TNNT3, PIGO, UPK1A, TIGD3, TMED5, PLEKHJ1, BLTP3A, MT3, SAP18, RAD54L, PRSS37, CPSF2, UPP1, HACD3, IQCN, PPM1H, MAPK14, CCDC57, GGCX, HNF4G, GCOM1, TSTD2, SPSB4, HSDL2, CENPO, ABCF3, ASTN2, ITPRIPL1, LRRC8B, ROPN1B, LSG1, KCNQ3, MIER3, RNF212, ZNF251, CDKN2D, TTC7B, BTBD10, SUCLA2, PLEC, ARVCF, GJD2, HSPB7, SLC38A12, ALOX5, THRB, CDC25B, MOGS, RSPO3, IFNAR1, CLGN, GARIN5B, CHERP, GUCA1B, IDUA, RCCD1, ZFP28, ACADS, GPA33, ZNF713, MXI1, PSORS1C2, TADA1, SAT2, SORBS3, BAIAP2L1, C15orf40, GPX4, CRYZ, ZNF189, PRSS55, TSEN15, OXA1L, MATCAP1, ZNF880, RAC1, PDLIM5, TRMT112, CBL, TMEM74, LCN8, USP39, CCDC136, COG4, SERPINC1, MRI1, CASTOR1, SIGLEC9, NOL4L, TRAF1, DUS3L, MST1R, RALB, PURG, MTRF1L, MARK1, TRAPPC5, DNM1, PROSER3, TRIM73, G0S2, TYW2, NUDT7, RIGI, ZNF221, CTSB, FEZ2, CAPZA2, SAMD12, MADCAM1, PPM1B, CALHM2, ZNF34, C19orf44, CLEC4M, SKA3, ATP5PO, BBS4, ENPEP, FAM161B, RNF123, MXRA7, SLK, BTF3, EID3, HSPA12B, LIG3, DDHD2, NUP43, UBE2D4, DNAH7, PNMA1, NOP2, SLFN11, TMEM176A, CRHR2, LINGO1, SCN1B, DGKQ, ADAMTS16, GRIN2D, RPL8, WWP2, ZNF430, NTPCR, CORO7, FAAH, GOLGB1, EVL, SURF1, C11orf91, TRMU, CENPK, COX6B1, TIMM22, PDZD7, ENTREP3, FCRL6, SNTG2, MDH1B, SURF6, CORO2B, MTREX, PSMG1, TRAP1, SHF, CHORDC1, ABCC8, DOCK4, TBC1D20, AKR1C3, MT2A, HEATR1, SMARCD1, SCFD1, SULT1C2, MT1E, HAUS1, YTHDC2, C2, KCTD21, ODAD1, POLR2C, DRD1, PPCDC, ASB8, SNED1, MAP3K11, LAMC2, SLC41A3, ASTN1, HSD11B1L, CCZ1, IFT88, SELENBP1, SLC60A2, CNTN6, JUND, CAPN5, PROZ, H3-3A, TMEM50B, PTCD2, CALCRL, REXO1, PI4KA, SUMF2, TNIP1, GLI4, ACY3, NCEH1, ADPRH, TSC1, DTYMK, ZNF749, PI16, ING5, MCCC2, QTGAL, FANCE, BCL6B, TMEM218, S1PR4, IRF6

Column: NIHMS1700548-supplement-4.xlsx-ALL_genes_GO_gene_sets_4-Unnamed_1
Caption: determined gene expression changes in the frontal cortex, hypothalamus, whole blood (Data S2 and **S3**)
Genes (250): CBL, BTF3, SLC60A2, CLEC4M, PSORS1C2, DTYMK, SAMD12, MDH1B, PURG, TIGD3, NOL4L, CCDC57, ADPRH, TRAF1, MRI1, BBS4, TYW2, LINGO1, GRIN2D, MT3, BCL6B, SHF, IQCN, CHPT1, ACADS, PLEC, MARK1, ABCC8, UPP1, LAMC2, SUMF2, PPM1H, CRHR2, TRMT112, NUP43, ROPN1B, H3-3A, LTBR, GPA33, PROZ, CYB5B, EID3, PI16, SCFD1, COG4, SUCLA2, DRD1, IFT27, INSL3, MXI1, ZNF251, REXO1, KCTD21, TADA1, RALB, MXRA7, ZNF34, TBC1D20, ASTN2, CLGN, TMEM74, MIER3, SURF6, LRRC8B, ABCF3, RAC1, PNMA1, SULT1C2, CALHM2, AKR1C3, RSPO3, RCCD1, FEZ2, CORO2B, ATP5PO, LCN8, CNTN6, SCN11A, LMTK1, CENPO, POLR2C, SIGLEC9, RHEB, NAB1, CCZ1, RASAL1, FCRL6, PPCDC, SNED1, NUDT7, CHORDC1, KCNQ3, ZNF221, TRAP1, LSG1, SLC41A3, SAT2, MATCAP1, PLEKHJ1, IFT88, CORO7, SNX27, RNF212, OXA1L, SNAPC5, ADAMTS16, DMRT2, TSEN15, SMARCD1, ZNF880, MAPK14, TMEM218, DOCK4, SURF1, GOLGB1, DDHD2, THRB, YTHDC2, GLI4, PDZD7, ASB8, FANCE, SKA3, CENPK, CASTOR1, TSTD2, CPSF2, CDC25B, TIMM22, HNF4G, USP39, CCDC136, TPCN2, GJD2, GUCA1B, TTC7B, QTGAL, CALCRL, IFNAR1, ALOX5, IDUA, JUND, TRAPPC5, PPM1B, KRT25, TBCE, ODAD1, WWP2, TMEM50B, SLK, PI4KA, CYFIP2, DGKQ, FAM161B, FOXJ2, SLFN11, TSC1, MOGS, TRIM73, ITPRIPL1, GARIN5B, HAUS1, RPS18, NOP2, FAAH, G0S2, SNTG2, GGCX, GCOM1, BAIAP2L1, USP16, MCCC2, PTCD2, RIGI, NTPCR, LIG3, BTBD10, UBE2D4, HERC6, DNAH7, MADCAM1, COX6B1, PROSER3, ZNF189, C11orf91, CD48, IRF6, ACY3, TNIP1, TMED5, SERPINC1, HSPA12B, NCEH1, DICER1, S1PR4, SPSB4, CTSB, ZNF713, HSPB7, CDKN2D, SAP18, PTGFRN, HEATR1, MT1E, MST1R, ENTREP3, SORBS3, HSD11B1L, ING5, DUS3L, PIGO, MAP3K11, TRMU, MT2A, MTREX, DNM1, ARVCF, GPX4, HSDL2, C15orf40, DCST2, C5, SCN1B, ASTN1, ZNF749, SLC38A12, RAD54L, RNF123, EVL, CHERP, HACD3, PRSS55, C19orf44, ZFP28, PDLIM5, PSMG1, TMEM176A, PRSS37, MTRF1L, CAPN5, ZNF430, CAPZA2, ENPEP, TNNT3, BLTP3A, SELENBP1, GRM3, UPK1A, RPL8, CRYZ

Column: NIHMS1700548-supplement-4.xlsx-ALL_genes_C6_Onc_Sig_4-Unnamed_1
Caption: determined gene expression changes in the frontal cortex, hypothalamus, whole blood (Data S2 and **S3**)
Genes (250): CENPO, PDLIM5, ASTN2, SPSB4, DICER1, GRM3, CORO7, WWP2, CLGN, MARK1, FEZ2, S1PR4, LTBR, KCNQ3, NAB1, BBS4, THRB, OXA1L, CHORDC1, PRSS55, REXO1, BTF3, MAPK14, HSDL2, ACADS, H3-3A, TMEM176A, QTGAL, TNIP1, MT1E, TMED5, HACD3, BLTP3A, NUP43, PPCDC, CBL, SCFD1, MTRF1L, TRAPPC5, C19orf44, GGCX, AKR1C3, RASAL1, FAM161B, ZNF251, KRT25, ZNF713, TIGD3, CLEC4M, DRD1, PROZ, CYFIP2, CALHM2, FANCE, RHEB, ACY3, ZNF189, CHPT1, DDHD2, CTSB, SNAPC5, CHERP, CRHR2, PLEC, SORBS3, TYW2, ARVCF, DNAH7, PROSER3, KCTD21, COG4, LMTK1, IFNAR1, UBE2D4, RSPO3, PURG, ABCF3, MST1R, ING5, PTGFRN, IDUA, SLFN11, TPCN2, INSL3, PSORS1C2, HSPA12B, DNM1, CD48, DTYMK, MXRA7, RPS18, MADCAM1, FCRL6, DGKQ, ENTREP3, NCEH1, GPA33, SUCLA2, SELENBP1, ADAMTS16, SHF, YTHDC2, CENPK, TNNT3, RNF123, ZNF749, LCN8, MOGS, LINGO1, UPK1A, PI4KA, ABCC8, BAIAP2L1, CCDC136, SAP18, ADPRH, SCN1B, PSMG1, TBCE, LSG1, ENPEP, CNTN6, TMEM50B, NUDT7, MTREX, ASTN1, TSC1, IFT27, BTBD10, GRIN2D, RNF212, SULT1C2, TADA1, TSTD2, USP16, POLR2C, SMARCD1, SURF1, DMRT2, SLC41A3, COX6B1, GUCA1B, PIGO, GPX4, TBC1D20, ALOX5, ODAD1, SAT2, C6, ASB8, ZNF221, HNF4G, PDZD7, C11orf91, PNMA1, MIER3, SNX27, MT2A, GOLGB1, CDC25B, DCST2, EID3, SNTG2, PRSS37, ATP5PO, UPP1, MXI1, RIGI, SERPINC1, SKA3, ITPRIPL1, RALB, CAPZA2, CRYZ, TRAP1, TMEM74, TIMM22, FOXJ2, TRIM73, USP39, GJD2, PPM1B, MDH1B, ZFP28, MCCC2, SNED1, ZNF880, RAD54L, BCL6B, MRI1, SLC60A2, CYB5B, CCDC57, NOP2, JUND, SLC38A12, NOL4L, SAMD12, TRAF1, SCN11A, FAAH, SURF6, PPM1H, DOCK4, TSEN15, CCZ1, HEATR1, GARIN5B, GLI4, PLEKHJ1, RAC1, RCCD1, ROPN1B, LIG3, MAP3K11, TRMU, ZNF430, IFT88, PI16, NTPCR, HSPB7, EVL, GCOM1, HAUS1, TMEM218, CALCRL, RPL8, CORO2B, PTCD2, SUMF2, IQCN, IRF6, CPSF2, LAMC2, TRMT112, MATCAP1, CASTOR1, C15orf40, HERC6, DUS3L, G0S2, TTC7B, CAPN5, CDKN2D, SIGLEC9, HSD11B1L, MT3, ZNF34, LRRC8B, SLK

Column: NIHMS1700548-supplement-4.xlsx-CortexGenes-gene
Caption: determined gene expression changes in the frontal cortex, hypothalamus, whole blood (Data S2 and **S3**)
Genes (154): MCOLN3, COLEC11, RAD9A, CHST15, ALDH8A1, ZNF804A, MTG2, CRCP, DPY19L2, POP5, SHBG, SCGB3A1, TMEM35B, ARL17B, GUCD1, GCLC, ACADS, ANXA3, ZNF251, RNF123, VILL, PXDN, QSER1, TMEM176B, UCK1, VIM, DTYMK, HAS1, GFUS, ZNF138, SAXO5, GBGT1, SLC16A3, SUMF2, ABCC8, XPR1, RSPH1, ZAR1, OTUD4, ZNF880, CRYGA, ZNF593, SLC24A5, RNF212, TMEM167A, UPK1A, IFNLR1, ASCC3, AURKA, LZTR1, AKAP3, IFRD2, EHMT1, NCAM2, CBR4, CA11, SLC2A14, RAC1, ELP3, CUL5, NDUFB3, HEG1, MAEL, COL28A1, GUCA1B, TYW3, TRAF1, GNAI1, RAI14, EIF2AK1, TIMM22, RHOD, MEPE, EPOR, MDH1B, PPP2R3C, HRC, ALG8, CCDC57, PCDHB5, TSPO, PCP4, ANKEF1, NOP14, MXRA7, KATNAL1, GIMAP8, JOSD2, SHISA3, PFKP, MRS2, APPBP2, ZNF326, IBA57, DCST2, SEC22A, MCM6, LONP1, USP14, CATSPERG, ATG4B, RPL12, UAP1, ARL14EP, NOMO3, ZNF280B, NOL4L, RC3H2, DLX1, MST1R, C2orf80, ACY3, CNKSR1, RFT1, QRSL1, TMEM156, PPP2R1B, CPSF1, PRORP, EEF1AKMT1, LTBR, KCNJ3, POLA2, RC3H1, SUMO3, CAB39L, RPS18, SLC6A16, XPC, CRYZ, MSH4, C15orf40, SULT1C2, SLC23A1, GATC, ODAD1, ZNF670, SPAG7, ULBP2, MRPL57, RPL29, THEM6, TSPAN9, CASP8, GCK, PISD, RHEB, GLIPR1, SAT2, H3-3A, SUCLG1, ZNF34, C19orf44, UCHL3

Column: NIHMS1700548-supplement-4.xlsx-ALL_genes_C2_curated_gene_5-Unnamed_1
Caption: determined gene expression changes in the frontal cortex, hypothalamus, whole blood (Data S2 and **S3**)
Genes (148): TSPO, ASCC3, RHEB, NCAM2, SCGB3A1, EEF1AKMT1, NOL4L, TMEM35B, SUMO3, C15orf40, TRAF1, ALG8, MRS2, PCP4, SHBG, POP5, CCDC57, JOSD2, MXRA7, SLC24A5, GATC, NDUFB3, MCM6, POLA2, RFT1, C19orf44, SAT2, SUCLG1, PRORP, KATNAL1, DCST2, PXDN, GIMAP8, RC3H1, GNAI1, ACY3, RSPH1, UAP1, MST1R, MDH1B, RNF123, ZNF670, SUMF2, TIMM22, CUL5, MCOLN3, HEG1, OTUD4, SAXO5, H3-3A, DPY19L2, GCLC, ABCC8, IFRD2, QRSL1, MEPE, GCK, NOP14, SLC2A14, LZTR1, SEC22A, PCDHB5, RAC1, MAEL, LTBR, GUCA1B, SULT1C2, SLC16A3, MRPL57, C2, RAI14, XPC, CBR4, HRC, CA11, GBGT1, CATSPERG, EHMT1, SLC6A16, ZNF251, KCNJ3, COLEC11, PISD, ZAR1, GFUS, ULBP2, ODAD1, CHST15, VIM, ZNF326, COL28A1, SLC23A1, DTYMK, TYW3, GLIPR1, PFKP, RAD9A, ELP3, ZNF34, CRYGA, CRYZ, AKAP3, CRCP, PPP2R3C, CNKSR1, HAS1, VILL, SHISA3, APPBP2, ALDH8A1, C2orf80, EPOR, CPSF1, RPL29, QSER1, CAB39L, SPAG7, IBA57, UCK1, TMEM176B, RPL12, ZNF280B, ATG4B, ZNF593, RC3H2, EIF2AK1, TMEM167A, PPP2R1B, MSH4, UCHL3, LONP1, NOMO3, CASP8, RHOD, UPK1A, USP14, TSPAN9, DLX1, RPS18, ZNF880, ANXA3, ZNF804A, ZNF138, AURKA, XPR1, RNF212, ACADS, TMEM156

Column: NIHMS1700548-supplement-4.xlsx-ALL_genes_GO_gene_sets_5-Unnamed_1
Caption: determined gene expression changes in the frontal cortex, hypothalamus, whole blood (Data S2 and **S3**)
Genes (148): SUMO3, GFUS, ZNF326, SHISA3, GIMAP8, DLX1, PRORP, HRC, MEPE, RNF123, RC3H2, SUMF2, QRSL1, PFKP, TYW3, SLC24A5, SLC6A16, TSPAN9, SHBG, APPBP2, CNKSR1, GBGT1, CRYZ, ZNF251, CATSPERG, TSPO, UCK1, SAT2, POLA2, SPAG7, H3-3A, C5, ZNF880, TIMM22, AKAP3, NCAM2, CRCP, MAEL, HEG1, XPR1, TMEM167A, TMEM176B, MRPL57, PISD, EIF2AK1, HAS1, RNF212, TRAF1, UCHL3, RPS18, ODAD1, CAB39L, ULBP2, NOP14, SUCLG1, GATC, LONP1, MDH1B, RSPH1, C2orf80, SULT1C2, NOL4L, ZNF280B, MRS2, UAP1, KCNJ3, CBR4, COLEC11, OTUD4, GUCA1B, ALG8, ACADS, ZNF138, CA11, ELP3, SEC22A, TMEM35B, GNAI1, RPL29, ATG4B, UPK1A, EEF1AKMT1, ZNF804A, ASCC3, ZAR1, PCP4, ABCC8, QSER1, KATNAL1, SCGB3A1, DTYMK, MST1R, DPY19L2, ZNF670, RHOD, POP5, GCK, CUL5, XPC, IBA57, NDUFB3, MCOLN3, MCM6, PCDHB5, PPP2R1B, USP14, TMEM156, CASP8, EHMT1, ALDH8A1, ZNF34, AURKA, LZTR1, GCLC, CRYGA, CHST15, RAC1, JOSD2, SLC2A14, C15orf40, RHEB, MXRA7, VILL, CCDC57, RC3H1, IFRD2, RAI14, SAXO5, RAD9A, MSH4, COL28A1, EPOR, ZNF593, DCST2, ACY3, SLC16A3, SLC23A1, LTBR, C19orf44, GLIPR1, PPP2R3C, CPSF1, PXDN, RFT1, NOMO3, VIM, ANXA3, RPL12
